Paper: PMC9237461
Source: Rummagene, which extracts columns of genes from supplementary tables. Genes are given as human symbols even where the study used another organism, and not in the table's order.

Column: Table_1.xlsx-S2_GeneSets-gene_symbol; Table_1.xlsx-S3_Z-scores-Gene_Symbol
Caption: probes available for 93% of these genes. Detailed donor profile information is available in **Supplementary Table 1**  Click here for additional data file
Genes (70): PTPMT1, AFG1L, INTS5, CSNK2B, LRRC8D, NSD1, ZNF684, FOXB1, SAMHD1, BACE2, WDR73, TARS1, NDUFA7, GGPS1, DIP2A, ORC3, RIMS2, GREM1, COX17, PDCD6IP, GTPBP10, CCDC87, MGAT5, CPSF3, MRPL34, SLF1, CEP20, DDX19A, TRIM2, TMEM107, HDAC4, UQCRQ, HPS3, SLC22A7, MFSD11, NDUFA6, WASHC5, NPAS2, HAPSTR1, ANGEL1, ETHE1, NBPF4, MRPS9, SDR39U1, QARS1, DHX36, USP11, UBXN11, NDUFS4, STN1, TXNDC17, EMC3, UQCR10, B3GALT4, AKR1A1, CCT6A, CDKN1C, NSMCE2, RARS2, PLEKHB2, MRS2, COMMD8, RCOR3, DUSP22, HBS1L, CDK7, MRPL47, NDUFS8, PIGK, MRPL58

Column: Table_1.xlsx-S2_GeneSets-gene_symbol_AHBA
Caption: probes available for 93% of these genes. Detailed donor profile information is available in **Supplementary Table 1**  Click here for additional data file
Genes (69): WDR73, HPS3, TARS1, CEP20, GREM1, BACE2, ZNF684, RARS2, USP11, ETHE1, DIP2A, EMC3, CPSF3, RCOR3, LRRC8D, TMEM107, MRS2, TRIM2, DHX36, DUSP22, B3GALT4, FOXB1, ANGEL1, NSMCE2, PLEKHB2, INTS5, AKR1A1, NDUFS4, PTPMT1, STN1, NPAS2, SDR39U1, CCDC87, MRPL58, CCT6A, DDX19A, SLC22A7, UBXN11, WASHC5, MRPL34, MGAT5, MRPL47, CDKN1C, MRPS9, COMMD8, TXNDC17, RIMS2, NDUFA6, NDUFA7, GTPBP10, HBS1L, CSNK2B, HAPSTR1, UQCR10, UQCRQ, NBPF4, SLF1, PIGK, PDCD6IP, COX17, CDK7, NSD1, NDUFS8, AFG1L, ORC3, GGPS1, HDAC4, SAMHD1, MFSD11

Column: Table_1.xlsx-S4_BioPlanet_Pathways-Genes
Caption: probes available for 93% of these genes. Detailed donor profile information is available in **Supplementary Table 1**  Click here for additional data file
Genes (17): NDUFS4, ORC3, GGPS1, ETHE1, RARS2, HDAC4, AKR1A1, NPAS2, MGAT5, CDK7, B3GALT4, CSNK2B, CPSF3, USP11, SLC22A7, PIGK, CCT6A
